Paper: PMC13774045
Source: Rummagene, which extracts columns of genes from supplementary tables. Genes are given as human symbols even where the study used another organism, and not in the table's order.

Column: 10238_2026_2266_MOESM1_ESM.xlsx-qPCR_primers-Gene
Genes (7): TREM1 AQP9 GAPDH S100A9 CD163 IL1R2 LILRA5
